Paper: PMC12122338
Gene lists read by software from the paper's tables and supplementary files (Rummagene). Names were converted to human gene symbols, whatever the organism studied; row order is not kept.

Column: fmolb-12-1598413.nxml-TABLE_1-Protein
Genes (7): GRIA2, GRIN1, GRIN2B, GRM1, GRM5, HTR1A, HTR2A

Column: Table1.xls-Sheet1-DPP4
Genes (517): ABCB1, ABCG2, ABL1, ACACA, ACACB, ACE, ACHE, ACKR3, ADA, ADAM10, ADAM17, ADK, ADORA1, ADORA2A, ADORA2B, ADORA3, ADRA1B, ADRA1D, ADRA2A, ADRA2B, ADRA2C, ADRB1, ADRB3, AGTR1, AGTR2, AHR, AKR1B1, AKR1B10, AKR1C3, AKT1, AKT2, AKT3, ALK, ALOX15, ALOX5, ALOX5AP, ALPL, ANPEP, APH1A, APH1B, APOBEC3A, APOBEC3G, APP, AR, ATP4A, AURKA, AURKB, AVPR1A, AVPR1B, AVPR2, AXL, BACE1, BACE2, BCHE, BCL2, BCL2A1, BCL2L1, BDKRB1, BDKRB2, BMP1, BRAF, BRS3, BTK, CA1, CA12, CA13, CA14, CA2, CA4, CA5A, CA5B, CA6, CA7, CA9, CACNA1B, CACNA1G, CACNA1H, CALCRL, CAPN1, CASP1, CASP3, CASP6, CASP7, CASP8, CASP9, CASR, CCKAR, CCKBR, CCNA1, CCND1, CCNE1, CCNE2, CCNT1, CCR1, CCR2, CCR3, CCR4, CCR5, CCR8, CD81, CDC25B, CDC42, CDC7, CDK1, CDK2, CDK4, CDK5, CDK5R1, CDK6, CDK7, CDK9, CES1, CES2, CETP, CHEK2, CHRFAM7A, CHRM1, CHRM2, CHRM3, CHRM4, CHRM5, CHRNA4, CHRNA7, CLK1, CLK4, CMA1, CNR1, CNR2, CRHR1, CSF1R, CSNK2A1, CTDSP1, CTSB, CTSD, CTSG, CTSK, CTSL, CTSS, CXCR1, CXCR2, CXCR3, CXCR4, CYP11B1, CYP11B2, CYP17A1, CYP19A1, CYP1A2, CYP2C19, CYP2C9, CYP2D6, CYP2S1, CYP3A4, CYP51A1, CYSLTR1, DGAT1, DHCR7, DHFR2, DHODH, DNMT1, DPP7, DPP8, DPP9, DRD1, DRD2, DRD3, DRD4, DRD5, DUSP3, DYRK1A, ECE1, EDNRA, EDNRB, EGFR, EGLN1, ELANE, EPHB4, EPHX2, ERBB2, ESR1, ESR2, EZH2, F10, F2, F2R, F3, F7, FAAH, FDFT1, FDPS, FFAR1, FGFR1, FKBP1A, FLT1, FLT3, FLT4, FNTA, FNTB, FOLH1, FURIN, FYN, GALR3, GCGR, GCK, GHSR, GNRHR, GPBAR1, GPR119, GPR35, GRB2, GRIA2, GRIN1, GRIN2B, GRM1, GRM2, GRM4, GRM5, GSK3A, GSK3B, HCAR2, HCK, HCRTR1, HCRTR2, HDAC1, HDAC2, HDAC3, HDAC4, HDAC6, HDAC8, HMGCR, HNF4A, HPGDS, HRH1, HRH2, HRH3, HRH4, HSD11B1, HSD11B2, HSD17B1, HSD17B2, HSD17B3, HSP90AA1, HSP90AB1, HTR1A, HTR1B, HTR1D, HTR1E, HTR1F, HTR2A, HTR2C, HTR3A, HTR4, HTR5A, HTR6, HTR7, ICAM1, ICMT, IGF1R, IKBKB, IL1B, IL6ST, IMPDH2, INCENP, IRAK4, ITGA2B, ITGA4, ITGAL, ITGAV, ITGB1, ITGB2, ITGB3, ITGB5, ITK, JAK1, JAK2, JAK3, KCNA3, KCNA5, KCNC3, KCNH2, KDR, KIF11, KISS1R, KIT, L3MBTL1, LACTBL1, LCK, LIMK2, LIPE, LSS, LTA4H, LTB4R, LYN, MAOA, MAOB, MAP2K1, MAP3K10, MAP3K8, MAPK1, MAPK11, MAPK14, MAPK8, MAPK9, MAPKAPK2, MC1R, MC3R, MC4R, MC5R, MCHR1, MCL1, MDM2, MDM4, MET, METAP2, MGLL, MIF, MLNR, MLYCD, MMEL1, MMP1, MMP12, MMP13, MMP2, MMP3, MMP7, MMP8, MMP9, MPL, MTNR1A, MTNR1B, MTOR, MTTP, NCSTN, NOS1, NOS2, NOS3, NPBWR1, NPY1R, NPY2R, NPY5R, NR1H3, NR1H4, NR1I2, NR2E3, NR2F2, NR3C1, NR3C2, NTRK1, NTSR1, OPRD1, OPRL1, OPRM1, OXTR, P2RX7, P2RY1, P2RY12, P2RY2, P2RY6, PAK4, PARP1, PDE10A, PDE2A, PDE3A, PDE4A, PDE4B, PDE4D, PDE5A, PDE7A, PDGFRA, PDGFRB, PDPK1, PFKFB3, PGGT1B, PGR, PIK3CA, PIK3CB, PIK3CD, PIK3CG, PIM1, PIM2, PIM3, PKIA, PLA2G1B, PLA2G2A, PLA2G7, PLAT, PLAU, PLD2, PLG, PLIN1, PLIN5, PLK1, PNMT, PNOC, PNP, POLB, PPARA, PPARD, PPARG, PRCP, PREP, PRKCA, PRKCB, PRKCD, PRKCE, PRKCG, PRKCQ, PRSS1, PRSS2, PSEN1, PSEN2, PSENEN, PTAFR, PTGDR, PTGDR2, PTGER1, PTGER2, PTGER3, PTGER4, PTGES, PTGFR, PTGIR, PTGS1, PTGS2, PTK2, PTPN1, PTPN2, PTPN22, PTPN7, PTPRC, PYGL, PYGM, RAC1, RARA, RARB, RARG, RASGRP3, RELA, REN, ROCK1, ROCK2, RORA, RORC, RPS6KA3, RPS6KB1, RXRA, RXRB, RXRG, S1PR1, S1PR2, S1PR3, S1PR4, S1PR5, SCD, SCN5A, SCN9A, SELE, SERPINE1, SHH, SIGMAR1, SIRT1, SIRT2, SLC10A2, SLC16A1, SLC29A1, SLC5A1, SLC5A2, SLC6A1, SLC6A2, SLC6A3, SLC6A4, SLC6A9, SLC9A1, SMO, SOAT1, SRC, SRD5A1, SRD5A2, SSTR1, SSTR2, SSTR3, SSTR4, SSTR5, STS, SYK, TAAR1, TACR1, TACR2, TACR3, TBXA2R, TBXAS1, TEK, TERT, TGFBR1, TGM2, THRA, THRB, TLR9, TMPRSS15, TNF, TNK2, TOP1, TPSAB1, TPSB2, TRPV1, TSPO, TTK, TUBA1A, TUBB2B, TYK2, TYMS, TYRO3, UTS2R, VCAM1, WEE2, XDH, XIAP, ZAP70

Column: Table2.xls-Sheet1-DNAJA4
Genes (1304): AAK1, AARD, ABCA2, ABCC12, ABCG4, ABLIM2, ACBD7, ACP7, ACSL6, ACTL6B, ACVR1C, ADAD2, ADAM11, ADAMTS16, ADAMTS8, ADAP1, ADARB1, ADARB2, ADCY1, ADCY5, ADCYAP1, ADRA1B, ADRA2C, ADRB1, ADTRP, AFF2, AGBL1, AGBL4, AIFM3, AJAP1, AJM1, AK5, AKAIN1, AKAP5, AKAP6, ALOX12B, ALOXE3, AMER2, AMER3, AMPH, ANK3, ANKRD18A, ANKRD18B, ANKRD2, ANKRD24, ANKRD33B, ANKRD34A, ANKRD34C, ANKRD63, ANKS1B, ANO3, ANO4, AP3B2, APBA1, APBB1, APLP1, AQP3, ARFGEF3, ARHGAP44, ARHGDIG, ARPP21, ARRB1, ASB2, ASIC2, ASPA, ASPDH, ASPHD1, ATCAY, ATL1, ATOH7, ATP1A3, ATP1B1, ATP2B2, ATP2B3, ATP2C2, ATP6V1G2, ATP8A1, ATP8A2, ATP9A, ATRNL1, B3GALT2, B3GNT4, B4GALT6, BAAT, BARX2, BASP1, BCL11A, BCL11B, BCL2L10, BCL2L2, BDNF, BEGAIN, BEND4, BEX5, BHLHA9, BHLHE22, BHMT, BICDL1, BIN1, BOK, BRINP1, BRSK1, BRSK2, BSN, BSPRY, BTBD16, BTBD8, BTBD9, C10orf90, C11orf42, C11orf87, C11orf97, C17orf107, C1QL2, C1QL3, C1QTNF4, C1orf115, C2CD4C, C2CD4D, C3orf49, C3orf80, C4orf50, CA11, CA4, CA7, CABLES1, CABP1, CABYR, CACNA1A, CACNA1B, CACNA1C, CACNA1E, CACNA1F, CACNA1I, CACNA1S, CACNA2D1, CACNA2D3, CACNB1, CACNB2, CACNB4, CACNG2, CACNG3, CACNG8, CADM3, CALB1, CALB2, CALHM1, CALM3, CALN1, CALY, CAMK1D, CAMK1G, CAMK2A, CAMK2B, CAMK2G, CAMK2N1, CAMK4, CAMKK1, CAMKK2, CAMKV, CAMSAP3, CAP2, CAPN13, CAPN3, CARMIL2, CARNS1, CARTPT, CASKIN1, CBFA2T3, CBLN1, CBLN2, CBLN4, CBX6, CBX7, CCBE1, CCDC177, CCDC85A, CCK, CCKBR, CCL1, CCN2, CCSER1, CD164L2, CD22, CD8B2, CDH12, CDH13, CDH18, CDH22, CDH7, CDH8, CDH9, CDK5R1, CDK5R2, CDKL2, CDKL5, CDKN2D, CDS1, CDYL2, CELF3, CELF4, CELF5, CEND1, CEP170B, CERCAM, CES4A, CES5A, CFAP74, CFC1, CHAD, CHD5, CHGA, CHGB, CHN1, CHP2, CHRM1, CHRM2, CHRM3, CHRM4, CHRM5, CHRNA2, CHRNA4, CHRNB2, CHST1, CIDEA, CKMT1A, CKMT1B, CLCA4, CLCN4, CLEC19A, CLEC2L, CLIC5, CLMN, CLSTN2, CLSTN3, CLVS2, CNDP1, CNGB1, CNKSR2, CNNM1, CNP, CNTN2, CNTN3, CNTN4, CNTN5, CNTN6, CNTNAP2, CNTNAP4, CNTNAP5, COL26A1, COL3A1, COL4A6, CORO6, CORT, CPEB1, CPEB3, CPLX1, CPLX2, CPNE6, CPNE7, CPNE9, CRACDL, CREG2, CRH, CRHBP, CRHR2, CRYGN, CRYM, CSMD1, CSMD3, CSRNP3, CTNNA3, CTXN2, CTXN3, CUX2, CYFIP2, CYGB, CYP1A1, CYP26B1, CYP26C1, CYP2E1, CYP46A1, CYP4X1, CYP7B1, CYS1, DACH2, DBH, DBNDD2, DCAF12L2, DCLK3, DDN, DGKB, DGKE, DGKZ, DIRAS2, DISP2, DLG2, DLG3, DLG4, DLGAP1, DLGAP2, DLGAP3, DMBT1, DMRT1, DMTN, DNAH17, DNAJC5G, DNAJC6, DNM1, DNM3, DOC2A, DOC2B, DOCK3, DOCK5, DOCK9, DOK6, DPP10, DRD1, DRD5, DRGX, DUSP26, DUSP8, DYNC1I1, EDIL3, EEF1A2, EGFR, EGR3, EGR4, EHD3, EIF4E1B, ELAPOR1, ELAVL2, ELAVL4, ELFN2, EME1, EMX1, ENC1, ENPP2, ENTPD3, ENTREP2, EPB41L1, EPB41L3, EPB41L4B, EPCAM, EPHA10, EPHA5, EPHA6, EPHA8, EPHB6, EPN3, ERC2, ERICH3, ERICH5, ERLN, ERMN, ESYT3, ETNPPL, EVPL, EXTL1, F7, FA2H, FAAH, FABP3, FABP6, FADS6, FAIM2, FAM124A, FAM13C, FAM153A, FAM163B, FAM171A1, FAM174B, FAM237A, FAM241B, FAM81A, FAXC, FBXL16, FBXL2, FBXO2, FBXO27, FBXO40, FBXO41, FBXW7, FCER2, FCHO1, FER1L6, FEZF2, FFAR1, FGF12, FGF13, FGF22, FGF9, FREM3, FRMPD2, FRMPD4, FRRS1L, FSTL4, FSTL5, FUT1, FUT9, FXYD1, FXYD4, FXYD7, GABARAPL1, GABBR1, GABBR2, GABRA1, GABRA2, GABRA3, GABRA4, GABRA5, GABRB2, GABRB3, GABRD, GABRG1, GABRG2, GABRG3, GAD1, GAD2, GAL3ST1, GALNT14, GALNT17, GALNT6, GALNT9, GALNTL5, GALNTL6, GARNL3, GAS7, GCNT4, GDA, GDF10, GFOD1, GFRA2, GFY, GIPR, GJB6, GJC2, GJD2, GLP2R, GLRA2, GLRA3, GLS, GLS2, GLT1D1, GNAI1, GNAL, GNAO1, GNG13, GNG3, GOLGA7B, GOT1, GPIHBP1, GPR101, GPR12, GPR150, GPR179, GPR21, GPR22, GPR26, GPR52, GPR6, GPR61, GPR62, GPR68, GPR83, GPRASP1, GPRIN2, GRAMD1B, GREM2, GRIA2, GRIN1, GRIN2A, GRIN2B, GRIN2C, GRIN3A, GRIP1, GRIP2, GRK3, GRM1, GRM2, GRM3, GRM4, GRM5, GRM7, GSTO2, GUCY1B1, HAPLN2, HAS1, HBQ1, HCN1, HCN2, HCN4, HDAC11, HECW1, HECW2, HHATL, HHIP, HID1, HIPK4, HLF, HMGCLL1, HOOK1, HPCA, HPCAL4, HPN, HPSE, HRH2, HRH3, HRK, HS3ST2, HS3ST4, HS3ST5, HS6ST3, HSPA12A, HSPA2, HSPB3, HTR1A, HTR1B, HTR1E, HTR2A, HTR2C, HTR3A, HTR3B, HTR4, HTR5A, HTR6, HYCC2, ICAM5, IDS, IL12RB2, IL1RAPL1, IL1RAPL2, IL34, IL36R, INA, INPP5F, INPP5J, INSM2, INSYN2B, IPCEF1, IQCJ-SCHIP1, IQSEC1, IQSEC2, IQSEC3, ISLR2, ITPKA, ITPR1, JAKMIP1, JAKMIP3, JPH1, JPH3, JPH4, KALRN, KCNA1, KCNA2, KCNA3, KCNA4, KCNAB1, KCNAB2, KCNB1, KCNB2, KCNC1, KCNC2, KCNC3, KCNC4, KCNG3, KCNH1, KCNH3, KCNH5, KCNH6, KCNH8, KCNIP2, KCNIP4, KCNJ1, KCNJ12, KCNJ3, KCNJ4, KCNJ6, KCNJ9, KCNK1, KCNK12, KCNK3, KCNK9, KCNMA1, KCNN1, KCNQ2, KCNQ3, KCNQ5, KCNS1, KCNS2, KCNT1, KCNV1, KCTD16, KCTD4, KCTD8, KDF1, KHDRBS2, KIAA0319, KIAA0513, KIAA1549L, KIF12, KIF17, KIF19, KIF1A, KIF3A, KIF3C, KIF5A, KIF5C, KIRREL3, KL, KLC2, KLHL1, KLHL2, KLHL3, KLHL32, KLHL34, KLHL38, KLK10, KLK5, KLK6, KLK7, KNCN, KNDC1, KRT222, KRT31, KRT83, KRTAP5-7, KSR2, L1CAM, LAMB1, LAMP5, LARGE1, LBHD2, LCN15, LCNL1, LDB3, LGI3, LHFPL5, LHX6, LINGO1, LINGO2, LIPE, LMO7, LMTK1, LMTK2, LMTK3, LONRF2, LORICRIN, LPAR3, LPO, LRFN2, LRFN5, LRP2, LRRC38, LRRC53, LRRC7, LRRC73, LRRC8B, LRRTM1, LRTM2, LY6H, LYNX1, LYPD8, LYPLA1, LYZL4, LZTS3, MACROD2, MADD, MAG, MAGEC3, MAGEE1, MAL, MAL2, MAP1A, MAP3K10, MAP3K21, MAP3K9, MAP7, MAP7D2, MAPK8IP2, MAPK8IP3, MAPRE3, MARCHF11, MARCHF4, MAS1, MAST1, MAST3, MATK, MBP, MC4R, MCF2, MCF2L2, MCHR2, MCTP1, MEF2C, MFSD6, MGAT3, MGAT5B, MICAL2, MICU3, MIGA1, MMP17, MOAP1, MOBP, MOG, MPP7, MPPED1, MRAP2, MS4A8, MSANTD1, MTMR7, MTURN, MTUS2, MYADML2, MYCBP2, MYD88, MYH7B, MYMK, MYO1D, MYO5A, MYOM2, MYRF, MYRIP, MYT1L, NALCN, NALF1, NAP1L2, NAP1L3, NAP1L5, NAPB, NAV3, NBEA, NCAM2, NCDN, NCOA7, NCR3LG1, NCS1, NDRG4, NDST3, NECAB1, NECAB2, NECTIN1, NEFH, NEFL, NEFM, NEGR1, NELL1, NELL2, NETO1, NEURL1, NEUROD2, NEUROD6, NEXMIF, NGB, NGEF, NHLRC1, NHSL2, NIPA1, NIPAL3, NKAIN2, NKX6-2, NMNAT2, NOS1, NOS1AP, NPAS1, NPAS4, NPBWR1, NPFFR1, NPM2, NPTX1, NPTX2, NPTXR, NPY, NPY1R, NPY5R, NRAP, NRG3, NRG4, NRGN, NRIP2, NRIP3, NRSN1, NRXN1, NRXN3, NSF, NSG2, NTNG2, NUAK1, NUPR2, NWD2, NXPH2, NYAP1, NYAP2, OCA2, OGDHL, OLFM1, OLFM3, OMG, OPALIN, OPCML, OPN4, OPRD1, OPRK1, OR13J1, OR1F1, OR2L13, OR2W3, OTOF, OTUD7A, OVOL2, OXGR1, P2RX2, P2RX5, PABPC1L2A, PABPC1L2B, PACSIN1, PAIP2B, PAK1, PAK3, PAK5, PAK6, PANX2, PAQR9, PARM1, PATE2, PCDH11X, PCDH11Y, PCDH7, PCDHA5, PCDHAC2, PCDHGC5, PCLO, PCP4L1, PCSK2, PCSK6, PDE1A, PDE1B, PDE1C, PDE2A, PDIA2, PDP1, PDYN, PDZD4, PDZD7, PEG3, PELI3, PEX5L, PGAP4, PGBD5, PGM2L1, PGPEP1L, PHACTR1, PHACTR3, PHF24, PHYHIP, PI4KA, PIEZO2, PIF1, PIP4K2A, PIP5K1B, PITPNM3, PKD2L1, PKLR, PLCB1, PLCH1, PLCH2, PLCL1, PLCXD2, PLCXD3, PLEKHA1, PLEKHG3, PLEKHG5, PLEKHH1, PLEKHM3, PLIN4, PLK4, PLLP, PLP1, PLPP2, PLPPR3, PLPPR4, PNCK, PNLDC1, PNMA3, PNMA5, PNMA6A, PNMA6F, PNMA8A, PNMA8B, PNMA8C, PNPLA5, POU3F1, POU6F2, PPFIA2, PPFIA3, PPFIA4, PPM1H, PPP1R16B, PPP1R1A, PPP1R1B, PPP1R3F, PPP2R2C, PPP3CA, PPP3CB, PPP4R4, PRCD, PRDM8, PREPL, PRKAR1B, PRKCB, PRKCE, PRKCG, PRKCQ, PRKCZ, PRLHR, PRMT8, PROKR2, PRPH2, PRR18, PRRG3, PRRT1, PRRT2, PRSS3, PSD, PSD3, PSG1, PTER, PTGDS, PTGER3, PTH2R, PTK2B, PTPN20, PTPN3, PTPN5, PTPRD, PTPRN, PTPRR, PTPRT, PVALB, PWWP3B, PXDNL, PYCR1, PYDC1, QDPR, RAB11FIP4, RAB15, RAB26, RAB27B, RAB3A, RAB3B, RAB3C, RAB40B, RAB6B, RAB6C, RAD51AP2, RALYL, RAP1GAP, RAP1GAP2, RAPGEF3, RAPGEF4, RAPGEF5, RAPGEFL1, RASAL1, RASD2, RASGEF1A, RASGRF1, RASGRF2, RASL10A, RBFOX1, RBFOX3, RBM11, RBP4, RCAN2, RELN, REPS2, RESP18, RETN, RFPL2, RGS4, RGS7, RGS7BP, RHO, RHOV, RIMBP2, RIMS1, RIMS2, RIMS3, RIPOR2, RNF212, RNF43, ROGDI, RPH3A, RPRML, RSPO2, RSPO3, RTBDN, RTL1, RTN1, RTN4R, RTN4RL1, RTN4RL2, RTP5, RUNDC3A, RUNDC3B, RUSC2, RXFP1, RYR2, S1PR5, SAMD12, SCAMP5, SCD, SCN2A, SCN2B, SCN3B, SCN5A, SCN8A, SCRT1, SDR16C5, SEC14L5, SELE, SEMA4A, SEMA4D, SEMA6B, SEPTIN3, SEPTIN4, SERPIND1, SERPINI1, SERTM1, SFTPC, SGCD, SGIP1, SGK2, SGSM1, SH2D1B, SH2D5, SH3BGRL2, SH3GL2, SH3GL3, SH3RF2, SH3TC2, SHANK1, SHANK2, SHANK3, SHISA7, SHISA8, SHISA9, SHISAL1, SHTN1, SIAH3, SIDT1, SLAMF8, SLC12A5, SLC13A5, SLC16A8, SLC17A6, SLC17A7, SLC1A2, SLC1A6, SLC22A15, SLC22A6, SLC24A2, SLC24A4, SLC25A22, SLC25A27, SLC26A8, SLC26A9, SLC27A2, SLC2A13, SLC2A4, SLC30A3, SLC32A1, SLC35F2, SLC35F3, SLC38A8, SLC4A10, SLC5A11, SLC5A5, SLC60A1, SLC6A1, SLC6A13, SLC6A15, SLC6A17, SLC6A20, SLC6A5, SLC6A7, SLC7A10, SLC7A14, SLC7A4, SLC8A2, SLC9A2, SLCO1A2, SLIT3, SLITRK1, SLITRK4, SLITRK5, SMIM10L2A, SMIM10L2B, SMIM17, SMIM22, SMIM32, SMIM43, SMPX, SMYD1, SNAP25, SNAP91, SNCA, SNCB, SNCG, SNPH, SNX32, SOFU1, SOHLH1, SORBS2, SORCS1, SORCS2, SOSTDC1, SOWAHA, SOWAHB, SP7, SPDEF, SPHKAP, SPINK9, SPINT2, SPMIP5, SPOCK1, SPOCK3, SPPL2C, SPRN, SPRYD3, SPTB, SPTBN2, SPTBN4, SRCIN1, SRRM4, SST, SSTR1, SSTR2, SSTR3, SSTR4, ST18, ST6GALNAC5, ST8SIA3, STAR, STAT4, STEAP2, STK32C, STMN2, STMN4, STOX2, STUM, STX1A, STX1B, STXBP1, STXBP5, STXBP5L, STXBP6, STYK1, SULT4A1, SV2A, SV2B, SV2C, SVOP, SYN1, SYN2, SYN3, SYNGR1, SYNGR3, SYNJ1, SYNJ2, SYNPR, SYP, SYT1, SYT12, SYT13, SYT16, SYT2, SYT3, SYT4, SYT5, SYT7, SYT9, TAC3, TACR2, TACR3, TAFA1, TAFA2, TAFA4, TAGLN3, TAMALIN, TBC1D9, TBR1, TCEAL6, TCERG1L, TDRD5, TDRD9, TEF, TENM2, TENM3, TESPA1, TF, TGFBR3L, TH, THEM5, THEMIS, THRB, TINCR, TLCD4, TLL1, TLL2, TLN2, TMC5, TMCC2, TMEFF2, TMEM125, TMEM130, TMEM132D, TMEM144, TMEM151A, TMEM151B, TMEM171, TMEM179, TMEM215, TMEM233, TMEM235, TMEM244, TMEM266, TMEM271, TMEM272, TMEM275, TMEM278, TMEM59L, TMEM63C, TMOD2, TNIP3, TNNT1, TP53TG5, TPBGL, TPPP, TPRG1L, TRABD2A, TRHDE, TRIM17, TRIM54, TRIM72, TRIML2, TRPC5, TRPM6, TRPV6, TSPOAP1, TSPYL1, TSPYL2, TSPYL4, TSPYL5, TTC9B, TTLL7, TUBA4A, TUBA8, TUBB4A, TUNAR, TYRP1, UBE2QL1, UNC13A, UNC13C, UNC5A, UNC5C, UNC5D, UNC79, UNC80, UPP2, VAMP2, VAX1, VIP, VIPR1, VSNL1, VSTM2A, VSTM2B, VSTM2L, VSTM5, VWA5B2, VWA7, WASF1, WIF1, WNK2, WNT1, WNT10B, WNT7B, WSCD2, XK, XKR4, XKR7, YPEL2, YPEL4, YWHAH, ZC3H12B, ZCCHC12, ZFP57, ZFR2, ZMAT4, ZNF365, ZNF385B, ZNF483, ZNF536, ZNF540, ZNF831
